Paper: PMC7138609
Gene lists read by software from the paper's tables and supplementary files (Rummagene). Names were converted to human gene symbols, whatever the organism studied; row order is not kept.

Column: elife-53898-fig4-data1.docx-0-Protein
Caption: channels. All other GenBank accession numbers for vertebrate Nav channel sequences are shown in **Figure 4—source data 1**  GenBank accession numbers of vertebrate Nav channel protein sequences used in multiple sequence alignments and analysis
Genes (6): SCN1A, SCN2A, SCN3A, SCN4A, SCN5A, SCN8A
